Source: Rummagene, which extracts columns of genes from supplementary tables. Genes are given as human symbols even where the study used another organism, and not in the table's order.

Genes (72): ADAM28 AKNA ANTXR2 ATP2A2 B4GALT2 BCAS4 BHLHE41 BLK BLTP2 CAD CCL4 CD84 CDK6 CLSPN CNR1 DCUN1D5 DHX33 DNAJC4 EEIG1 EIF3B ENPP1 EVI2B FARSA FCGR2B FLT1 FOSL1 GPCPD1 HLA-DPB1 HNF1B INPP5D INPP5F ISCU JCHAIN LAX1 LRP8 LY9 MACROH2A1 MAK16 MAT2A MAT2B MRTO4 MYBBP1A MYBL2 MYLIP NABP2 NAE1 NAT10 NIPSNAP3B NOLC1 P2RY10 PIK3IP1 PPRC1 PSMD1 RIOK1 RNASET2 SESN3 SLAMF6 SLC20A1 TMEM154 TNRC6B TOMM40 TRAF3IP3 TRIP13 TUBB6 TXNIP UBA7 UBE2G2 URB2 USP31 ZBTB4 ZC3H6 ZNF217
Column: jciinsight-11-171776-s281.xlsx-Suppl_Figure_1A-Unnamed_1; jciinsight-11-171776-s281.xlsx-Suppl_Figure_1A-Unnamed_2

Paper: PMC12893107
